Paper: PMC11341370
Source: Rummagene, which extracts columns of genes from supplementary tables. Genes are given as human symbols even where the study used another organism, and not in the table's order.

Column: fpubh-12-1425023.nxml-Table_1-Unnamed_0
Genes (13): ACOX1, AKR1C1, AKR1C3, CA8, ETFA, GJA5, ME1, MYLK2, NOS3, NOSTRIN, TGFBI, TXNRD1, UQCRFS1

Column: Table_1.XLSX-S_Data_1-Unnamed_1
Genes (83): ADAMTS1, AKR1C1, AKR1C3, ANGPT2, ARG2, ASPHD2, AUTS2, CA8, CALB2, CCDC102B, CCL2, CCNA1, CDCA2, CENPA, CEP19, CFAP184, CFB, CLDN1, CLDN15, COLEC12, DHRS11, DLL4, DNHD1, DTX4, ECSCR, ENOX1, FAM13A, FAM24B, FILIP1L, GABBR2, GDF3, GJA5, GNA14, H2AC6, HEY2, HS3ST1, HSPA2, IGF2, IL15, ITGA1, ITGA10, ITGB8, LACC1, LAT2, LDB2, LHX6, LURAP1L, MAL2, MASP1, MDGA1, ME1, MRPS6, MYLK2, MYPN, NEFL, NOSTRIN, PAPPA, PCDHGA7, PIGY, PLA1A, PROX1, PRRX1, PRSS35, RASSF2, RXFP1, S100A4, SERPIND1, SLC5A3, SLC6A9, SLCO4A1, SUCNR1, TGFBI, THRB, TLL1, TM4SF18, TNFRSF11B, TNFRSF6B, TNFSF15, TPBGL, VEGFC, WDR83, ZBTB20, ZNF714

Column: Table_1.XLSX-S_Data_2-Unnamed_1
Genes (129): AGFG2, AKAP12, AKR1B1, AKR1C3, ALCAM, ALDH18A1, ALDH1A1, APLP2, APP, ARHGAP29, ARMCX3, ASF1A, ATP11C, ATP1B1, AXL, CARD6, CASP3, CCN2, CCND1, CD109, CD93, CD99, CDH13, CDH2, CDIPT, CNPY3, COL12A1, COL18A1, COL5A1, CRIM1, DAG1, DDX21, DERA, DGKA, DIS3, DNASE1L1, EGFR, EIF4A2, EML3, EPHX1, ERMP1, FEN1, FHL1, FILIP1L, FKBP4, GJA1, GLS, HERC4, HHIP, HSPA2, HSPH1, ICAM1, IGFBP7, ITGA2, ITGA5, ITPRIP, JPT1, KPNA2, KRT10, KRT2, KRT9, LAMB2, LTBP2, LXN, MANF, MAP4K4, MCM2, MCM3, MCM5, MCM6, MCM7, ME1, MMP14, MMRN1, MT2A, MX1, MYO1B, NAV1, NDRG4, NEGR1, NHERF2, NNT, NTN4, NTPCR, OGT, OVCA2, PAPSS1, PBXIP1, PELO, PEX19, PGM2L1, PKN1, PLAT, PLAU, PLAUR, PLBD2, PLPP1, PNPLA6, POLR2M, PON2, PPME1, PRKD2, PRPS2, PUM3, PXDN, PYCR1, RECK, RIC8A, RPA1, RPL28, RRM2B, SDCBP, SDHB, SERPINB1, SERPINE2, SLC29A1, SMTN, SPR, SULF1, TACSTD2, TMED5, TMSB10, TNS1, TYMS, UBE2J1, VWF, WDR6, XRN2, YTHDC2
